Gene lists read by software from the paper's tables and supplementary files (Rummagene). Names were converted to human gene symbols, whatever the organism studied; row order is not kept.

Genes (59): ABHD2, ADCY5, AP2A2, AP2B1, BRD9, CCNT1, CDCA7, CDK18, CLIC6, DIS3, DROSHA, DSC2, DSTN, FAU, FN1, FNDC3B, FNIP2, GLIS3, GRK6, HERC4, HGH1, HTRA1, KRAS, KRT10, LARGE2, LRP2, MKRN1, MN1, MUC4, PEAK1, PI4KB, POGLUT3, PTPRD, PTPRU, RANBP1, ROR2, RPAP1, RYR2, SEMA6C, SLC25A22, SMO, SPOCK2, SVEP1, TAF5L, TCF7, TIFA, TMEM94, TNK2, TP53, TSHZ3, TYW1, VCPIP1, WWC2, XPO4, ZFHX3, ZNF528, ZNF66, ZNF717, ZNF79
Column: Table6.xlsx-Tabelle1-Homo_sapiens_hg38_Gene

Genes (70): ABHD2, ADCY5, AP2A2, AP2B1, BRD9, CCNT1, CDCA7, CDK18, CLIC6, DERPC, DIS3, DNAH17, DNMBP, DROSHA, DSC2, DSTN, FAU, FN1, FNDC3B, FNIP2, GLIS3, GRK6, HERC4, HGH1, HTRA1, KRAS, KRT10, LARGE2, LRP2, MFSD12, MGAM, MKRN1, MN1, MUC4, PEAK1, PI4KB, POGLUT3, PTPRD, PTPRU, RANBP1, RNF213, ROR2, RPAP1, RYR2, SEMA6C, SLC25A22, SMO, SPOCK2, SVEP1, TAF5L, TANC2, TCF7, TICRR, TIFA, TMEM94, TNK2, TP53, TSHZ3, TYW1, VCAN, VCPIP1, WWC2, XPO4, ZFHX3, ZNF528, ZNF66, ZNF717, ZNF79, ZNF808, ZSWIM8
Column: Table6.xlsx-Tabelle1-ENSEMBL

Paper: PMC11955635
